Source: Rummagene, which extracts columns of genes from supplementary tables. Genes are given as human symbols even where the study used another organism, and not in the table's order.

Genes (40): AKT2 ARID1B ATM ATRX AURKB BRAF BRIP1 CDK4 CDKN2A CDKN2B CHD8 CYP2D6 DNMT3A FANCI FAT1 FGFR3 GATA1 IDH1 MCL1 MDM2 MTOR MYC MYCL NF1 NOTCH2 NTRK1 PDGFRA PIK3CA PLK1 POLD1 PTEN RAF1 RB1 RRM1 SETD2 SRC STK11 TERT TP53 XRCC2
Column: DataSheet_1.xlsx-Sheet1-Unnamed_3; DataSheet_2.xlsx-Sheet1-Unnamed_3
Caption: Sequencing of a 425-gene panel was performed on the cases ( **Supplementary Table S1**)  Click here for additional data file

Paper: PMC9730819
